Source: Rummagene, which extracts columns of genes from supplementary tables. Genes are given as human symbols even where the study used another organism, and not in the table's order.

Genes (1614): KLRC2, HS6ST1, QSOX1, ATP13A3, VNN2, NRP2, IL12RB1, ATP2B4, ALPG, AXL, OPRM1, MSLN, SEMA6A, TNFRSF13B, CD8B, TNF, LY6H, CD80, CDH11, STX8, AGTR1, HTR3A, TRPM1, ITGAX, VAPA, RHD, FPR3, TRAT1, CCR3, SLAMF1, TSPAN6, LAG3, FASLG, IL11RA, CHRNA1, KCNQ3, KCNN4, SLC2A5, GRM1, LTK, GYPC, CD69, CD84, SLCO2B1, FAF2, GPR12, TNFRSF11A, DMBT1, PTPRZ1, CDHR1, C14orf132, OPRK1, CDH4, MMP25, ALK, TNFRSF10B, TEX261, TCTN3, CAV1, CTAG2, SLC4A1, IL2RG, CD36, EDNRA, SLC1A3, ACVR1B, LRP8, ITGAV, BTN3A3, SLC38A3, TACSTD2, ASIC2, VPS13B, SCN5A, TMEM147, SYNGR2, HCN2, KIT, AVPR2, ADGRF5, HLA-DOA, F2R, KCNF1, ATRN, NPY1R, IFITM2, TRO, GABRA3, PLXNB1, CACNA1A, CACNA1D, GRM8, CLEC4M, CLCNKB, SEL1L, CD82, PLXDC1, SACM1L, ROM1, ENPP1, PTH2R, CDH2, MCF2L2, FAT2, ADAM19, TMPRSS11D, SYP, P2RY14, AQP2, ADAM17, KCNA1, MPZ, ABHD3, PTGER3, TMED9, PTPRK, SLC7A4, NCR1, SCNN1D, IL6ST, CACNG3, CD1D, KCNMB1, TNFAIP1, MR1, FAM3A, CLDND1, THY1, SMG5, NPR1, L1CAM, GABBR1, RAMP1, ENTPD6, RAMP2, PTPRO, UMOD, SLC16A4, CNGA3, PODXL, OR1E1, SLC12A4, PCDH17, MC5R, PTPRU, ADAM20, GRPR, TYRP1, STXBP5L, TMCC2, TNFRSF1A, SLC20A1, TMX1, MAEA, ADGRB1, LILRA1, KCNJ12, SLC31A1, LRIT1, CD55, GP2, GABRR2, PTPRA, SLC5A3, SLC33A1, IFNAR1, LRRC8B, BTN3A2, PTPRC, DSG2, CLEC2B, NCKAP1L, HLA-B, SLC1A2, IL36R, COL13A1, MTMR1, CD83, CDH8, ADAM7, SMO, GPM6A, ITGA6, SLC6A8, SLC39A8, KCNAB1, KCNA6, SLITRK5, PCDHA9, HLA-DMA, TRPC3, MMP24, SLC2A1, SLC10A1, FLT3LG, PRSS8, SLC2A2, SLC67A1, TMEM268, CD5, CD5L, SLC1A6, SLC17A2, LY75, ITGA5, GABRG3, TSPAN2, ADGRL3, GABRA1, LYPD1, SLC9A6, GRIK5, AQP4, SLC3A1, GJB3, NPTXR, IL33R, IL1RAP, HACD2, AQP5, SLC22A1, LRRC32, GRIN2A, ATP1A3, ART3, CLCN6, TSHR, IL2RA, CELSR3, GABRE, IFI27, TMPRSS2, COL17A1, SLC30A9, TCTA, LRRC15, CSF2RA, TMPRSS6, CCR9, GPR37L1, CLDN4, KCNA5, KCND2, GLP1R, ICAM5, CD24, OPCML, SLCO1A2, ITGB3, MET, IL10RA, TECR, BCR, LEPROTL1, P2RX3, GPR39, SPAG6, TNFRSF10D, CADM1, ITGAM, MFAP3, EPHA7, TNFSF14, LPAR4, HLA-A, KIR3DL1, LEPROT, IGSF3, DSC3, MTNR1B, ADIPOR2, STX12, CD8A, TSPAN9, FGFR1, ADORA3, CLCN3, SLC35D1, NPY5R, GPNMB, TSPAN5, GABRB3, SLC12A1, IL13RA1, GRM2, PTPRJ, RHBDD3, LRCH1, ITGAD, ITGA9, MUSK, CALCR, NNAT, GPR3, CD2, XK, KCNJ6, SLC22A4, PRAF2, NLGN1, SLC6A4, SLC1A7, CNIH3, CLDN5, TMEM131, NGFR, TACR3, ITGA2, CLCN5, STX3, CLCN1, CD37, CNGB1, SLC18A2, LILRB2, GABRA5, SLC39A14, SLC35A3, OR2H2, SLC10A2, CAV2, TM9SF2, NKG7, JAG2, LRP6, GJA4, CA4, MAS1, CACNA2D1, TRPC1, PLPP1, GPR31, P2RY2, CNTN6, NT5E, IFNGR2, PLAUR, AQP7, SLC4A3, IGSF6, CLCA2, DOP1B, SLCO2A1, MOG, TNFRSF25, GLIPR1, TMED10, HLA-DMB, GABRB2, TMEFF1, HCRTR1, LILRA2, PCDH7, SLC4A8, MS4A1, ATP2B3, DSC1, ITGB6, ITGB7, CEACAM8, PLXNA2, CEACAM6, CD300C, GRIN2B, FOLR1, ADCY7, TPO, SLC5A4, NCR3, RHBDL1, SLC6A15, PTGER4, SNPH, LY6D, EMP3, SLC1A4, CD1E, TOR1AIP1, CCR4, GPR37, EFNB1, BEST1, GJA1, HEG1, LNPEP, SLC36A1, CLCA1, TRPA1, GREB1, AGTR2, KCNQ1, CD101, ATP1B1, PXDN, ATRNL1, FCGRT, SLC16A7, OSMR, CHRNB1, NRG2, FLRT2, PLEKHB1, SCN7A, EPOR, ATP10D, KCNJ15, CACNA1H, ATP9A, CSPG5, GML, DAG1, ICAM4, CPM, DRD4, DCHS1, SLC7A5, GPR17, GDPD5, NTSR1, DSCAM, LPCAT3, TGFBR1, SCNN1G, LRP1, HTR2C, LSAMP, IL5RA, SGMS1, RYK, TEK, NECTIN1, OPRD1, EPHA2, UPK2, TNFSF10, MS4A3, BTC, GPR15, GPRC5B, DPP4, KIR2DL4, ABCA6, GPR107, ABCC5, SGPL1, REEP2, NPHS1, TAP1, PMP22, GABRA6, SGCG, SLC6A5, BTN3A1, LAIR1, STEAP1, KCNQ2, SGCA, PSEN1, NTRK3, GJC1, CD160, XPNPEP2, SLC29A1, ATP8A2, SLC34A1, C9, EPHA1, SLC35E2B, SLC4A2, ITGB5, IL17RA, ADAMTSL3, ADGRG1, HLA-DRB1, CHRNA2, ENTREP3, CHRNA7, SV2B, NLRP3, NOMO1, ICOSLG, LILRB5, SPINT1, IL7R, MRC1, VAT1, SKIC3, MPL, CCR2, ATP11B, ERBB4, TNFSF9, UNC50, ATP10B, LEPR, LTC4S, MICB, SGCB, P2RX1, CA9, SARM1, LTB, ZYX, OR5I1, HLA-F, ADORA1, SLC17A4, PLXNB2, SLC19A1, ADGRL2, SLC9A7, RHO, CD4, PAQR4, SCARB2, HTR6, SLC26A2, TMEM131L, UPK1B, CD226, PARM1, FLT4, YIPF3, TMEM8B, CR2, PKD2, SLC9A3, FCAR, ADAM21, CACNA1B, GALR2, CCR5, ABCA12, ADAM15, KCNG1, PLXND1, PGAP4, CD99, ADRA2C, IL1R1, GABRA2, SLC15A1, GABRG2, SGCE, GP9, CADM3, SLC7A1, SELPLG, MMP17, ALCAM, ATP11A, AQP6, HLA-DPA1, USH2A, CD164, GFRA1, MINAR1, CHRNA5, CD68, CTNS, SLC18A3, OR2H1, LILRA4, HAVCR1, SDC2, MBOAT7, SLC24A1, PLXNC1, LRP4, PMEL, P2RX5, ROBO1, RHAG, URB2, ADAM22, TMPRSS15, ASIC1, STOM, CXCR5, FCGR1A, NRXN2, KCNH2, ABCC1, OLR1, ITGAL, ATP1B3, CRIPTO, FDFT1, PRUNE2, ALPI, KCNJ10, MASP1, SLC10A3, NAT8, KCNJ13, GPR135, BCAM, FLT1, NINJ1, TMEM41B, DPEP1, PTH1R, TP53I11, IFNAR2, ANPEP, FCGR2B, NPR3, PDCD1, CLNS1A, SLC6A13, ASGR2, PRNP, KCNMA1, RYR1, CNTFR, C3AR1, SLCO1B1, GHRHR, SCARB1, AREG, CD79A, AJAP1, LRP10, MMP15, SLC5A1, SELL, CASR, CD59, ADRA1B, HLA-DPB1, SLC6A2, PSEN2, BTNL3, ABCC2, SYT5, LST1, ACVR2A, UPK1A, NOTCH2, TMC6, CCKAR, AVPR1B, GPR45, STX6, TSPO, PTPRM, SLC8A2, SYT1, CD200, MFAP3L, CDH22, GNRHR, PCDHGB7, ESPL1, SYNJ2, CPD, ADRA1D, GPA33, CLCN4, SLC30A1, CRELD1, CACNA1G, COX20, GABRD, CNTN1, SLC6A7, TMEM259, TM9SF4, IL2RB, SLC28A1, GRIN1, STOML1, PDGFRB, ABCC10, CHRNB4, KDSR, ADCY9, GCGR, GPR183, WDR82, CDH19, TACR1, NTRK1, KCNA4, LDLRAD4, KLRC4, SLC28A2, EFNA4, BRS3, ITGA4, PTPRR, TNFSF4, CD1A, IFI6, CEACAM1, SEZ6L, ATP10A, ADAM23, CSF2RB, GPR50, FNDC3A, PLP2, CHST15, NTNG1, TENM1, SLC6A1, SLC43A3, ENG, TMEM63A, C5orf15, SLC35A2, ATP4A, GRIK2, SDC1, KCNV2, TSPAN3, PTPRH, SLC22A13, SLC39A6, CD70, CLDN14, CHRNA6, FLRT1, TM4SF5, BST2, NCAM1, AGER, SLC7A7, PLPP2, SLC22A14, ATP4B, BLTP1, APLNR, PLA2R1, PCDHGA12, OR10H3, SLC39A7, CDH5, GP1BA, ENPP4, SLC14A2, TSPAN4, DSG3, CD44, EPHB2, ROR1, MEGF8, SORCS3, ORAI2, MME, ADCY2, TUSC3, RYR2, KCNJ5, GPR65, SCN4A, GRIA3, ADCY8, SLC16A5, CD151, ESYT1, ITGA1, HBEGF, PECAM1, GLRA2, GPC5, WFS1, CD40LG, KCNJ2, CXCR4, MGAM, PTGIR, KLRK1, VIPR2, MC2R, CLEC10A, CLPTM1, FCER1A, PTGFR, CD22, YIF1A, HTR7, CD14, SLC26A4, PCNX1, SEMA4F, SLC23A2, ABCC6, MUC4, VNN1, ABCC3, HLA-E, CD180, CDH1, PDZK1IP1, MSR1, GPR19, SLC5A6, PTPRG, VLDLR, ATP2B1, SCTR, AQP9, ROR2, SUSD6, MAL, KCNN3, SLC1A5, IL9R, BMPR2, CACNA1E, LETMD1, NFASC, FOLR2, CLDN3, TMEM184B, SLC35D2, JAG1, MUC1, FOLH1, TFRC, TM4SF4, PCDHGC3, EVI2A, SIT1, NLRP1, ABCG2, GLRA3, TMEM94, GGT1, TNFRSF9, MLANA, CD7, TIE1, ANXA2, FZD6, S1PR2, SLC5A2, TGFBR3, TNFRSF14, SERINC3, SLC37A4, DOLK, SPAAR, KDR, HCN4, CA12, SEMA5A, CCR6, HAS2, SDC3, IL18R1, WFDC8, LRBA, NOTCH3, CX3CR1, GPR161, CD163, CDON, LRCH4, SLC26A3, TM4SF1, TJP3, KCNS3, ERGIC3, IFITM1, GLRB, NIPA2, REEP5, SLC8A1, KCNB1, ADGRG2, ABCA8, OR7A5, BDKRB1, PSCA, TGFBR2, MEGF9, ICAM2, ABCB11, SORL1, CHRM3, KCND1, CD300A, MERTK, GPRC5A, ZP3, AQP3, SLC35B1, CDH13, MC1R, NCAM2, CHRNA3, SCN1B, FGFR2, SLC7A8, GABRR1, LRP2, SLC9A8, GABBR2, IL15RA, SLC31A2, PTPRB, RGR, SCN2B, PLPPR4, HTR1E, ADAM12, STX7, NRP1, FCGR2A, FGFR4, PROCR, CD33, PCDH11X, CD86, SIGLEC6, LRP3, CRIM1, SLC4A4, NOTCH4, DGCR2, ADAM18, TJP2, CX3CL1, ERG28, SLC35A1, GRIA2, GPR6, SLC9A1, KLRB1, ITGB8, PLXNA3, PDPN, ITGA10, CALCRL, TBXA2R, EPHB3, SCNN1A, AVL9, CHRND, MEP1B, OPN1SW, ICAM3, TREH, ACE, GALR3, KCNC1, CMKLR2, ADGRE2, EFNA1, P2RX7, LRIG1, PCDH8, GIPR, CACNA2D2, CEACAM4, STAB1, SSTR4, GPC3, ITM2A, TSPAN7, FCER1G, CMKLR1, BAMBI, SMC3, NTRK2, CFTR, HCRTR2, MMP23B, VSIG4, TYROBP, ART1, FGFR3, CDH18, ADGRE1, SCN8A, NEO1, TACR2, PCDH1, LRRN2, TMEM115, KCNJ8, CD48, NMBR, CNTN5, SMIM8, SLITRK3, BST1, HTR2A, LDLR, SV2A, HRH1, LPAR2, MAG, ITGA7, PVR, OCA2, ADGRB3, IFRD1, GJB5, SLC22A5, OMG, PDGFRA, PTAFR, LPL, CELSR2, CTAG1A, GRM7, UNC93A, ATP8A1, ITPRID2, TRPC4AP, GP5, GJA8, ABCC9, MRC2, ABCA4, SYNGR1, FCER2, SLC17A1, SLC16A1, CLDN8, HTR4, C6orf47, GYPA, CNIH1, NRXN3, EMP1, ADAM9, LRIG2, ITGA8, ERBB3, SLC1A1, DRD1, BLCAP, SLC22A2, ATP12A, LY6E, STIM1, GRINA, EMP2, CNGA1, GRM4, DDR2, CD3E, CXCR2, FAM171A1, LIFR, SYT2, GPR18, OR2F1, P2RY10, F2RL1, FAP, SLC4A7, C2CD2L, TLR5, LBR, PRRG1, ICAM1, TLR1, ABCA5, EFNA2, TSPO2, ADGRV1, NCLN, PROM1, ADRB3, CLCN7, GABRP, PLAAT4, ADAM2, MIA3, TNFRSF17, ZFTRAF1, TNFSF11, SPAG9, TTC3, FCGR3B, CAV3, SLC6A6, SLC7A6, KCNC3, KCNE1, EGF, CLCN2, DRD3, GUCY2C, CD72, CD9, SLC29A2, CLDN18, ASGR1, SEMA6C, PIEZO1, PTPRS, ENTPD1, KCNK2, HFE, CSF1, TBC1D5, CD81, IGF1R, TLR3, MPZL1, TNFRSF10C, TFR2, BMPR1A, DRD5, ENTPD3, CHRNB3, SLC15A2, EPHA3, ENPP2, CRHR1, BSG, HLA-G, HLA-DRA, APLP2, TMEM187, SPAG8, DSG1, ADCY3, DCBLD2, ATP2C1, ATP8B3, GYPB, SLC5A5, ERLIN1, SYT11, SLC6A12, TMEM47, LY6G6D, APLP1, KCNN1, VCAM1, TRHR, TSPAN1, GPC1, EDNRB, TARP, EPCAM, LMTK2, ENTPD2, GPR137B, AVPR1A, SLC30A4, SIRPB1, ICOS, GJB1, MADCAM1, P2RY1, TMEM183A, KCNJ3, ITGA3, TJP1, TLR6, SIGLEC7, SLC18A1, CD79B, CNR1, RAMP3, STOML2, IL4R, EVI2B, ITGB4, SUCO, SLC12A5, SLC16A3, CD247, LRRTM2, EDA, SEMA7A, TENM4, ASTN1, PTGER1, GPM6B, SPAM1, SCARF1, PAPPA2, FAIM2, PTPRN2, GPR68, GUCY2D, ZP2, EMC1, CHL1, ADCYAP1R1, PTGDR2, SLC16A2, TM7SF2, CD3D, NRXN1, TSPAN8, KCNA3, MICU1, NAALAD2, KLRG1, FXYD3, PHEX, CD27, SLC27A2, CXADR, HTR2B, LTB4R, ERLIN2, PTPRT, MST1R, ACKR3, KCNC4, SLC12A3, STX11, HAS1, LRP5, SGCD, CCKBR, IFNGR1, FAM234B, TMEM123, GPAA1, EPHB6, CD40, DPP6, CRHR2, ADAM28, IGSF1, TNFRSF1B, CDH15, SIGMAR1, AMFR, PCDHB11, SLC19A2, ATP1B2, EPHA5, CLSTN1, SLC14A1, CD1C, FAS, REEP1, STX1A, ERBB2, SV2C, VIPR1, ACHE, TNFSF13, UPK3A, SLC11A1, IL18RAP, BTN2A1, CLDN7, BTN1A1, AMHR2, CDH17, KIR3DL2, LILRB1, IRAG2, PANX1, SYNGR4, SLC6A9, PTPRCAP, CACNA1C, PTGDR, SELP, CAMLG, KCNH1, ACVRL1, IL12RB2, CD302, CD58, PTPRF, SCN2A, TNFSF12, SLC17A3, CACNA1S, ADCY1, UBXN8, ADRB1, ACKR5, CD28, NLGN4Y, SCNN1B, TNFRSF4, PCDHA12, CBARP, SEMA3D, F2RL2, ABCB4, CHRNB2, TRAPPC10, F2RL3, SLC2A4, CCR7, GUCY2F, CDH6, NPTN, LGR5, SCN9A, UST, TMEM97, TRPV6, DDR1, CEACAM5, RYR3, FCMR, CSF3R, ANKLE2, GPR171, MCAM, CLDN9, ATP2B2, ITGB2, AQP1, AMIGO2, ADRB2, KITLG, TNFSF8, KEL, PCDH9, SMPD2, GJA5, ABCA3, PLLP, SPINT2, CHRNA4, SDC4, SLC2A3, GRIN2C, ST14, HEPH, MIA2, ACVR1, GPR35, PCDHGB4, KIAA0319, F3, CAPRIN1, JPH3, TLR2, GRIK3, ATP9B, TAP2, ADAM10, DEXI, NECTIN2, SFI1, VAPB, LILRB4, SSPN, CD52, FXYD1, GRIK1, SLC30A3, CDH16, NEU3, SYPL1, TMEM59, CNTN2, CD96, THBD, STX10, STX4, ITGB1, SELE, PTPRE, NTSR2, SLC6A3, DLK1, ALPL, GYPE, ART4, INSR, ATP1A1, TMED1, CHRNE, CACNG1, IL10RB, NPR2, CCR8, EREG, STX5, TMEM11, RECK, GRM5, LYPD3, HPN, SLC13A2, CD74, GPR162, EGFR, CD34, DRD2, BRINP3, CD3G, ARMCX4, UNC5B, CADM4, SEMA4D, LTBR, DIP2C, SLC43A1, ACVR2B, CD63, KIR3DL3, SSTR5, MMD, LRRN3, IL3RA, CSPG4, BSCL2, ABHD2, STT3A, TYRO3, UNC5C, P2RY11, PTPRN, RRP12, TYR, CLCNKA, FPR1, TMEM243, TRPM2, ASIC3, ITGA2B, GPER1, ENTPD5, HTR1D, KCNJ9, SLC38A6, FCGR3A, CDC50B, GPR4, CD1B, LAT, EFNA5, ECE1, MARCO, GFRA2, ATP1A2, CNR2, MMP16, SLC22A3, COQ2, PLP1, RRH, ADORA2B, EPHA4, FXYD2, GHITM, GRIA1, NRCAM, SLC75A1, SPTSSA, SLC6A11, SSTR3, PTPRD, SLC12A2, CD93, PAQR3, SSTR2, EFNB3, ACSM1, HLA-DOB, DOP1A, LY9, DSP, ENPEP, KCNS1, NPY2R, ADORA2A, NRG1, NIPAL3, DCC, AQP8, GABRB1, GJC2, FZD9, PTK7, KL, ABCC4, ABCC8, GPC4, KCND3, SLC13A3, PTCH1, GGCX, ADAM8, ITGAE, CDH12, IGLL1, CR1, DAD1, DSC2, ADRA1A, CCRL2, ROS1, LILRB3, MPZL2, CD19, ATP8B1, DAGLA, IFITM3, GLRA1, CXCR6, SIRPA, LHCGR, BDKRB2, SLCO3A1, TNFRSF8, GRIN2D, NCKAP1, LCT, APP, CEACAM3, ADAM11, PCDHGA8, ANO3, SLC20A2, STX16, IL27RA, CNTNAP2, TPBG, SLC17A7, IL13RA2, CRTAM, RHCE, TM9SF1, TRPC6, GPR20, SLC22A6, FZD7, S1PR4, DMXL2, ITM2B, KCNAB2, PCDHA13, GRM3, FZD1, PCDHA3, SLC3A2, HTR1B, CNPPD1, GAS1, SLC7A2, ADGRB2, WBP1L, OCLN, CELSR1, CCR1, BMPR1B, HYAL2, EPHB1, KCNK1, CD47, KIR2DL3, MLEC, P2RX6, EPHB4, FZD2, CLDN10, ADTRP, NCR2, KCNJ4, NALF2, P2RX4, FIG4, MMP14, JAM3, ABRAXAS2, ASTN2, HCAR2, ECE2, ADGRG6, KCNB2, P2RY6, SLC7A11, CD53, SLC16A6, CXCR3, FZD5, SPN, IL1R2, SYNGR3, ARMCX2, KLRD1, ADGRL1, FLT3, TNFRSF21, ADCY6, PLXNB3, CD38, KCNJ1, ADRA2A, PSMG1, MS4A2, NOX1, KCNK3, FSHR, GFRA3, PLPP3, SNN, MEP1A, FPR2, EFNB2, OPRL1, NECTIN3, EFNA3, PTGER2, CD6, PRRG2, SLITRK2, CLSTN3, CACNA1F, PKD1
Column: pone.0011742.s003.xls-SAM_FDR_0_01-Gene_Symbol
Caption: identified in primary tumors and cell lines, using SAM (FDR<0.01) [26] (Table 2 and **Table S3**)  Results of differential expression analysis (SAM, FDR<0.01). The file contains the complete list of 2,247 Affymetrix probes mapping to 1,701 Membranome genes represented on the HG-U95Av2 array. For each probe the table shows (from left to right): Affymetrix ID; Entrez GeneID; whether the probe is differentially expressed (SAM, FDR<0.01) in tumor-to-cell line, tumor-to-normal and cell line-to-normal comparisons; whether the probe is consistently differentially expressed in tumor-to-normal and tumor-to cell line comparisons. CL: cell line, T: primary tumor, N: normal sample.(1.62 MB XLS)  Click here for additional data file

Paper: PMC2909215
